Paper: PMC7717491
Gene lists read by software from the paper's tables and supplementary files (Rummagene). Names were converted to human gene symbols, whatever the organism studied; row order is not kept.

Column: v1.xml-Table_1-Cell_Lineage_1
Genes (8): CD19, ANPEP, CD34, CD22, CD38, NCAM1, CD33, MME
